Paper: PMC12462396
Gene lists read by software from the paper's tables and supplementary files (Rummagene). Names were converted to human gene symbols, whatever the organism studied; row order is not kept.

Column: cdr-8-47-SupplementaryMaterials.pdf-2-Unnamed_0
Genes (9): MAP1A MYH7 FLG NCOR2 VCAN BRCA1 PTPRD FBXW7 PAPPA2
